Source: Rummagene, which extracts columns of genes from supplementary tables. Genes are given as human symbols even where the study used another organism, and not in the table's order.

Genes (94): ADAM10 ADGRE2 ALCAM ATP1B3 BSG BST2 BTLA CCR7 CD109 CD151 CD164 CD19 CD200 CD22 CD274 CD276 CD33 CD37 CD38 CD4 CD40 CD44 CD46 CD47 CD48 CD53 CD55 CD58 CD59 CD69 CD7 CD70 CD74 CD80 CD82 CD83 CD84 CD86 CDCP1 CDH2 CR2 CXCR5 ENTPD1 F11R FAS GGT1 ICAM1 ICAM2 ICAM3 ICOSLG IGF2R IGSF8 IL2RG IL6R IL6ST INSR ITGA1 ITGA5 ITGAV ITGB1 ITGB2 ITGB3 JAM2 L1CAM LAMP1 LAMP2 LAMP3 LRP1 LY9 MCAM MELTF MRC2 NECTIN1 NT5E PECAM1 PLAUR PLXNC1 PTGFRN PTPRC PTPRJ PVR SELL SEMA4D SEMA7A SIGLEC5 SLAMF1 SLAMF6 SLAMF7 TFRC THY1 TNFRSF17 TNFRSF21 TNFRSF4 TNFRSF8
Column: jitc-2020-000915supp001.xlsx-RPMI-1788-CD_Annotation

Genes (363): ACKR3 ACP2 ACSL3 ACTB ACTR1A ACTR2 ADAM10 ADAM17 ADAM22 ADCY9 ADGRA3 ADGRE2 AGRN AHSA1 ALCAM ANO6 APMAP ATP1B1 ATP1B3 ATP2A2 ATP6AP1 ATP6V0A1 ATP6V0A2 ATRN BMPR2 BSG BST2 BTLA BTN2A1 BTN3A3 CACNA2D1 CAD CADM1 CALCRL CCR7 CD109 CD151 CD164 CD19 CD200 CD22 CD274 CD276 CD33 CD37 CD38 CD4 CD40 CD44 CD46 CD47 CD48 CD53 CD55 CD58 CD59 CD69 CD7 CD70 CD74 CD79A CD79B CD80 CD82 CD83 CD84 CD86 CDCP1 CDH2 CHL1 CLDND1 CLEC17A CLEC2D CLPTM1 CLTC CNNM2 CNOT1 CNR2 COLGALT1 CPM CR2 CTSC CXCR5 CYBB CYSLTR1 DCBLD1 DHX30 DNAH8 DPYSL2 DSG2 ECE1 EDIL3 EEF1A1 EIF3I EMB EMC10 EMP3 ENTPD1 ENTPD2 ENTREP3 EPHB1 EPHB2 F11R F2R FAM174B FAM234A FAS FASN FGFRL1 FN1 GGT1 GMPS GOLM1 GPR132 GPR174 H3C1 HADHA HHLA2 HLA-A HLA-B HLA-C HLA-DPA1 HLA-DPB1 HLA-DQA1 HLA-DQB1 HLA-DQB2 HLA-DRA HLA-DRB1 HLA-DRB4 HLA-E HLA-F HNRNPK HNRNPU HSD17B4 HSP90AA1 HSP90AB1 HSP90B1 HSPA8 HSPD1 HUWE1 HYOU1 IARS1 ICAM1 ICAM2 ICAM3 ICOSLG IFNAR1 IFNAR2 IGF2R IGSF8 IKBIP IL10RB IL1R1 IL1RAP IL27RA IL2RA IL2RG IL6R IL6ST ILF2 INSR ITFG1 ITGA1 ITGA4 ITGA5 ITGAL ITGAV ITGB1 ITGB2 ITGB3 ITGB7 JAM2 KCNA3 KPNA2 KPNA4 L1CAM LAMP1 LAMP2 LAMP3 LDLR LILRB1 LINGO1 LMAN2 LMF2 LNPEP LONP1 LRP1 LRPPRC LRRC25 LRRC4B LY75 LY9 LYAR M6PR MAP2K1 MARCKS MAT2A MCAM MELTF MICA MMS19 MPZL1 MRC2 MRPS23 MS4A1 MSI2 MX1 MYL12B NCAM2 NCSTN NECTIN1 NKRF NOL10 NOP56 NPC1 NPTN NRCAM NSDHL NT5E NUCLEOLIN NUP210 P2RX4 P2RY10 P2RY11 P2RY8 PACC1 PAK2 PCBP1 PCBP2 PCDHGC3 PECAM1 PFKP PGAM1 PIEZO1 PIEZO2 PLAUR PLPP3 PLTP PLXNA1 PLXNB2 PLXNC1 PML POLR2B PRKDC PRPF19 PSMA4 PSMB4 PSMC6 PSMD10 PTAFR PTGFRN PTK7 PTPRC PTPRF PTPRG PTPRJ PVR RACK1 RNF149 ROBO1 RPA3 RPL12 RPL18 RPL19 RPL27A RPL3 RPL35 RPL35A RPL9 RPLP0 RPLP2 RPN2 RPS14 RPS24 RPS4X RPS8 S1PR2 S1PR4 SCARB1 SCARB2 SEL1L SELL SEMA4A SEMA4D SEMA7A SERPINF1 SIGLEC5 SIRPA SLAMF1 SLAMF6 SLAMF7 SLC11A2 SLC12A2 SLC15A4 SLC19A1 SLC19A2 SLC1A3 SLC1A4 SLC1A5 SLC26A6 SLC29A1 SLC29A2 SLC2A1 SLC38A1 SLC38A9 SLC39A10 SLC39A14 SLC39A6 SLC3A2 SLC43A1 SLC43A3 SLC44A2 SLC45A4 SLC46A1 SLC4A7 SLC6A8 SLC7A1 SLC9A1 SLCO4A1 SNRNP40 SRPRA SSR1 SSR2 ST14 STAT1 STT3A STT3B SYPL1 TCFL5 TFRC THADA THBS1 THY1 TIMP1 TM9SF3 TMC6 TMEM114 TMEM87A TMEM94 TNFRSF17 TNFRSF21 TNFRSF4 TNFRSF8 TOR1AIP2 TRAM1 TSPAN3 TSPAN33 TTR TTYH3 TUBA1A TUBA1C TUBA4A TUBB TUBB4B UBE2D3 UQCRC1 VCP VDAC1 VNN2 WARS1 XRCC6 YBX1 YBX3
Column: jitc-2020-000915supp001.xlsx-RPMI-1788-Gene_Names

Genes (99): ABCB1 ADAM10 ADAM8 ADGRE2 ALCAM ATP1B3 BSG BST2 BTLA CCR7 CD109 CD19 CD200 CD22 CD226 CD244 CD27 CD274 CD276 CD37 CD38 CD40 CD44 CD46 CD47 CD48 CD53 CD55 CD58 CD59 CD63 CD69 CD70 CD72 CD74 CD80 CD82 CD83 CD86 CDCP1 CR1 CR2 CXCR3 CXCR5 DPP4 ENTPD1 F11R FAS FCRL5 FGFR1 GGT1 ICAM1 ICAM2 ICAM3 ICOSLG IFNGR1 IGSF8 IL17RA IL18R1 IL3RA IL6ST INSR ITGA1 ITGA5 ITGAV ITGB1 ITGB2 JAM2 LAMP1 LAMP2 LAMP3 LY9 MCAM MELTF NECTIN1 NT5E PDCD1 PECAM1 PLXNC1 PRNP PTGFRN PTPRC PTPRJ SELL SEMA4D SEMA7A SIGLEC5 SLAMF1 SLAMF6 SLAMF7 TFRC TLR9 TNFRSF10D TNFRSF11A TNFRSF17 TNFRSF4 TNFRSF8 TNFRSF9 TNFSF11
Column: jitc-2020-000915supp001.xlsx-BLCL-CD_Annotation

Genes (406): ABCB1 ABCC4 ACHE ACKR3 ACO2 ACTB ADAM10 ADAM17 ADAM22 ADAM8 ADCY9 ADGRE2 AFM AGK AGRN AHSG ALCAM ANO6 ANO9 APOB APOD ATAD1 ATP11B ATP1A1 ATP1B1 ATP1B3 ATP2A2 ATP6AP1 ATP6V1B2 ATRN B3GNT2 BID BMPR2 BSG BST2 BTLA BTN2A1 BTN3A3 C1QA C1RL C4A C4BPA C4BPB CAD CADM1 CCDC126 CCR7 CD109 CD19 CD200 CD22 CD226 CD244 CD27 CD274 CD276 CD37 CD38 CD40 CD44 CD46 CD47 CD48 CD53 CD55 CD58 CD59 CD63 CD69 CD70 CD72 CD74 CD79A CD79B CD80 CD82 CD83 CD86 CDC50A CDCP1 CEBPZ CEMIP2 CHL1 CLDND1 CLEC17A CLINT1 CLPTM1 CLTC CLU CNNM4 CNR1 CNR2 CNTNAP1 CP CPM CPXM1 CR1 CR2 CTSC CXCR3 CXCR5 CYBB CYSLTR1 DCBLD1 DPP4 DSG2 ECE1 EEF1A1 EMB EMP3 ENTPD1 ENTPD2 ENTREP3 EPHB1 EPHB2 EPRS1 ESAM F11R FAM174B FAM234A FAS FCGR2C FCRL5 FGFR1 GAPDH GGT1 GLG1 GMPS GNAI2 GNAI3 GOLM1 GPHRB GPR107 GPR132 GPR34 HADHA HLA-A HLA-B HLA-C HLA-DPA1 HLA-DPB1 HLA-DQA1 HLA-DQB1 HLA-DQB2 HLA-DRA HLA-DRB1 HLA-DRB3 HLA-E HNRNPK HP HPX HSP90B1 HSPA8 HUWE1 HYOU1 IARS1 ICAM1 ICAM2 ICAM3 ICOSLG IFI30 IFNAR1 IFNAR2 IFNGR1 IGSF3 IGSF8 IL10RB IL17RA IL18R1 IL27RA IL3RA IL6ST ILF2 IMMT INSR IPO5 ITFG1 ITGA1 ITGA3 ITGA4 ITGA5 ITGAL ITGAM ITGAV ITGAX ITGB1 ITGB2 ITGB7 ITIH2 ITIH4 JAM2 JCHAIN KCNA3 KNG1 LAMP1 LAMP2 LAMP3 LCP1 LDLR LGALS3BP LILRB1 LMAN2 LMBRD1 LNPEP LRBA LRG1 LRPPRC LTBR LY75 LY9 M6PR MAN2B1 MARCKS MCAM MDGA1 MELTF MERTK MICA MILR1 MMGT1 MPZL1 MPZL2 MRPL3 MS4A1 MX1 MYH9 MYL12B MYL6 MYO5A NCAPD2 NCSTN NECTIN1 NEO1 NOP56 NOTCH1 NPC1 NPTN NSUN2 NT5E NTRK2 NUP210 OCIAD1 ORM2 P2RX4 P2RY10 P2RY11 P2RY8 PACC1 PAK2 PARP14 PDCD1 PECAM1 PFKM PFKP PGLYRP2 PGM1 PIEZO1 PLTP PLXNA1 PLXNB1 PLXNB2 PLXNC1 PON1 PPAN PPT1 PRNP PROS1 PSMA7 PTAFR PTGFRN PTK7 PTPRC PTPRJ RAB11B RAB5C RACK1 RASAL3 RELL1 RHOG RNF149 RNH1 RPA1 RPA3 RPL19 RPL26 RPL30 RPL35A RPL37A RPLP0 RPLP2 RPS8 RYK S1PR2 S1PR4 S1PR5 SACM1L SCARB1 SCARB2 SEL1L SELL SEMA4A SEMA4C SEMA4D SEMA7A SERPINA1 SERPIND1 SERPING1 SIGLEC5 SIRPA SLAMF1 SLAMF6 SLAMF7 SLC11A2 SLC12A2 SLC12A6 SLC15A4 SLC19A2 SLC1A4 SLC1A5 SLC22A5 SLC26A2 SLC26A6 SLC29A1 SLC29A2 SLC2A1 SLC2A5 SLC2A8 SLC36A4 SLC38A1 SLC38A9 SLC39A10 SLC39A14 SLC39A6 SLC39A8 SLC3A2 SLC43A1 SLC43A3 SLC44A2 SLC46A1 SLC4A7 SLC5A3 SLC7A1 SLC8A3 SLC9A1 SLC9A7 SLCO4A1 SLCO5A1 SMC2 SND1 SORL1 SPINT1 SPPL2A SPPL2B SRPRA SSR1 SSR2 STAT1 STAT3 STIMATE STT3A STT3B SYPL1 TAP1 TAP2 TBX18 TBXA2R TF TFRC TIMP1 TLR9 TM9SF3 TMC6 TMED9 TMEM87A TMEM87B TMEM9 TMEM94 TNFRSF10D TNFRSF11A TNFRSF17 TNFRSF4 TNFRSF8 TNFRSF9 TNFSF11 TOP2A TRAM1 TREML2 TSPAN3 TSPAN31 TSPAN33 TTYH3 TUBA1B TUBA1C TUBA4A TUBB TUBB2B TUBB4B TUBB6 UQCRC1 UQCRC2 VNN1 VNN2 VTN WDFY4 XPO1 YWHAE
Column: jitc-2020-000915supp001.xlsx-BLCL-Gene_Names

Genes (71): ACE ADAM10 ALCAM ATP1B3 BSG BST2 CCR7 CD151 CD276 CD28 CD37 CD38 CD40 CD44 CD46 CD47 CD48 CD5 CD53 CD59 CD6 CD69 CD70 CD74 CD80 CD83 CD96 CSF2RB CXCR3 F11R FAS GGT1 ICAM1 ICAM2 ICAM3 ICOSLG IGF1R IGF2R IGSF8 IL2RG ITGA5 ITGA6 ITGAV ITGB1 ITGB2 KLRK1 L1CAM LAIR1 LAMP1 LAMP2 LAMP3 MELTF MRC2 MST1R NCR3 NECTIN1 PLAUR PRNP PTPRC PTPRJ PVR SEMA4D SLAMF6 TFRC THY1 TNFRSF11A TNFRSF4 TNFRSF8 TNFRSF9 TNFSF8 VCAM1
Column: jitc-2020-000915supp001.xlsx-MM1R-CD_Annotation

Genes (583): ABCC1 ABCC4 ABCC5 ABCD3 ABCE1 ABHD12 ACAA2 ACE ACP2 ACSL4 ACTN4 ADA2 ADAM10 ADAM17 ADCY3 ADCY9 AFG2A AFG3L2 AGK AGPS AHSA1 AIMP1 AIMP2 ALCAM ALDH18A1 ALDH9A1 ALG5 ANGPT4 ANO6 ANO9 APMAP APOD AQP1 ARHGEF6 ASAH1 ASPH ATAD1 ATIC ATP11B ATP1A1 ATP1A2 ATP1A3 ATP1B1 ATP1B3 ATP2A2 ATP2B1 ATP2B4 ATP6AP1 ATRN ATXN10 B3GNT2 BAIAP2L1 BCLAF1 BID BIRC6 BSG BST2 BTAF1 BTN3A3 C1QBP CAD CALML5 CALU CAND1 CAP1 CAPG CAPN1 CCDC47 CCR7 CCT4 CCT7 CD151 CD276 CD28 CD37 CD38 CD40 CD44 CD46 CD47 CD48 CD5 CD53 CD59 CD6 CD69 CD70 CD74 CD80 CD83 CD96 CDK12 CEBPZ CEPT1 CERS2 CHST11 CKAP5 CLDND1 CLEC12A CLEC2B CLPTM1 CLTC CLU CNNM2 CNNM3 CNNM4 CNPY3 CNR2 COPA COPB1 COPB2 CORO7 CPD CSE1L CSF1 CSF2RB CSNK2B CSTF1 CTSA CTSC CTSD CXCR3 CYSLTR1 DCBLD1 DCTN2 DDX1 DDX18 DDX20 DDX50 DENND4A DHX9 DOCK2 DSG1 DYNC1I2 ECE1 EDC4 EDEM3 EEF1A1 EEF2 EFNB1 EFNB2 EFTUD2 EIF3A EIF3I EIF3M EIF6 ELP1 EMB EMC1 EMC10 EMD EMP3 ENPP1 EPB41L2 EPCAM EPHB2 EPRS1 ERAP2 ERH ERO1A EXOSC10 F11R F2RL3 FAM111A FAM120A FAM234A FARSA FAS FASN FASTKD2 FKBP15 FLNA FLNB FMC1 FN1 FUS GAPDH GAPVD1 GART GCN1 GDI2 GDPD5 GEMIN4 GEMIN5 GGT1 GLG1 GMPS GNAI2 GNAI3 GOLGA5 GOLM1 GPC3 GPHRB GPR174 GSTCD GTF2I H2AZ1 H3-3A H3C1 HADHA HCCS HEXB HEXIM1 HLA-A HLA-B HLA-C HLA-DPA1 HLA-DPB1 HLA-DQA1 HLA-DQB2 HLA-DRA HLA-DRB1 HLA-E HLA-F HM13 HMGB1 HNRNPK HNRNPU HP1BP3 HSD17B10 HSD17B4 HSP90AB1 HSP90B1 HSPA8 HSPA9 HSPD1 HSPH1 HUWE1 HYOU1 IARS1 ICAM1 ICAM2 ICAM3 ICOSLG IDH2 IFNAR2 IGF1R IGF2BP3 IGF2R IGSF8 IL10RB IL27RA IL2RG ILF2 IMMP1L IMMT IPO5 IPO7 IQGAP2 IST1 ITCH ITFG1 ITGA4 ITGA5 ITGA6 ITGAL ITGAV ITGB1 ITGB2 ITGB7 ITPR1 JAG2 KIR2DL5A KLRK1 KPNA2 KPNA4 KPNA6 KPNB1 KRT9 L1CAM LAIR1 LAMP1 LAMP2 LAMP3 LAP3 LCP1 LGALS3BP LMAN2 LMF2 LMNB1 LNPEP LNPK LRBA LRPAP1 LRPPRC LRRC58 LRRC8A LRRC8B LTB LTV1 LY75 LYAR M6PR MACF1 MAP2K1 MAP4 MARCKS MCM3 MCRS1 MDN1 MELTF METAP2 MFF MMS19 MPZL1 MPZL2 MRC2 MRPL3 MRPS22 MRPS23 MSI2 MST1R MTX2 MYBBP1A MYH10 MYH9 MYL12B MYL6 MYO19 NAMPT NBEAL2 NCAPD2 NCAPG NCLN NCOR2 NCR3 NDUFA10 NDUFA2 NDUFB4 NDUFV3 NECTIN1 NEO1 NKRF NOL10 NOL8 NOMO2 NOP56 NOTCH2 NPTN NSDHL NSUN2 NUCLEOLIN NUP107 NUP133 NUP210 NUP62 OCIAD1 P2RY10 PACC1 PAICS PAK2 PALM PAPSS1 PCBP1 PCBP2 PCYOX1 PCYOX1L PDCD6 PFKM PFKP PGAM1 PICALM PIEZO1 PIGS PIGT PKM PKP3 PLAUR PLD3 PLTP PLXNA1 PLXNB2 PMPCB PNPLA6 POLR2B POLR3B PON2 POTEJ PPAN PPIA PPIB PPIL1 PPP1R8 PPT1 PRKDC PRNP PRP4K PRPF19 PRPF8 PRSS57 PSAP PSMA3 PSMA7 PSMB4 PSMC3 PSMC4 PSMC6 PSMD10 PSMD2 PTBP1 PTGES2 PTPN2 PTPRC PTPRF PTPRG PTPRJ PVR PYGB PYGM RAB11B RACK1 RAET1G RALY RANBP2 RANBP3 RAP1B RBM28 RCC2 RCOR3 RFC4 RGPD4 RIOK2 RNF149 RNH1 RPA1 RPA3 RPAP1 RPF2 RPL11 RPL12 RPL18 RPL19 RPL23A RPL26 RPL26L1 RPL27A RPL3 RPL30 RPL35A RPL37A RPL9 RPLP0 RPLP2 RPN1 RPN2 RPS14 RPS4X RPS8 RSL1D1 RTCB RUVBL1 S1PR4 SACM1L SART3 SCARB1 SCARB2 SEC63 SEL1L SEMA4D SERBP1 SERPINF1 SKIC3 SLAMF6 SLC11A2 SLC12A2 SLC12A6 SLC15A4 SLC19A1 SLC19A2 SLC1A4 SLC1A5 SLC22A5 SLC23A2 SLC27A4 SLC29A1 SLC29A2 SLC2A1 SLC2A13 SLC2A4 SLC2A8 SLC36A4 SLC38A1 SLC39A10 SLC39A14 SLC39A6 SLC3A2 SLC43A1 SLC46A1 SLC4A7 SLC6A8 SLC6A9 SLC7A1 SLC9A1 SLC9A7 SLCO3A1 SLCO4A1 SMC2 SNRNP40 SNRPA1 SNRPD1 SORD SPINT1 SPOCK2 SRPRA SSR1 SSR2 SSRP1 ST14 STAT1 STIM1 STING1 STIP1 STK10 STT3A STT3B SUN2 SYPL1 TAF15 TAGLN2 TAP1 TAP2 TAPBP TBXA2R TCFL5 TFG TFRC THBS1 THY1 TIMP1 TLN1 TLR5 TM9SF3 TMED4 TMEM200A TMEM63C TMEM87A TMEM94 TMPO TNFRSF11A TNFRSF4 TNFRSF8 TNFRSF9 TNFSF8 TNPO1 TOR1AIP2 TOR3A TPP2 TPT1 TRABD TRAM1 TRIM24 TRIM28 TSPAN3 TSPAN4 TUBA1A TUBA1C TUBA4A TUBB TUBB4A TUBB4B UBE2V1 UBR2 UGGT1 UQCRC1 UQCRC2 USP11 UTP3 UTP4 VAPA VCAM1 VCP VDAC1 VEZT VPS4B WARS1 WRNIP1 XPO5 YBX1 YBX3 YME1L1 YTHDC2 YWHAE ZC3HAV1
Column: jitc-2020-000915supp001.xlsx-MM1R-Gene_Names

Genes (89): ACE ADAM10 ADAM8 ADGRE2 ALCAM ATP1B3 BSG BST2 CCR7 CD151 CD276 CD28 CD33 CD37 CD38 CD40 CD44 CD46 CD47 CD48 CD5 CD53 CD55 CD58 CD59 CD6 CD63 CD69 CD70 CD74 CD80 CD82 CD83 CD86 CD96 CXCR1 CXCR3 F11R FAS GGT1 ICAM1 ICAM2 ICAM3 ICOSLG IGF1R IGF2R IGSF8 IL2RB IL6ST INSR ITGA1 ITGA5 ITGA6 ITGAV ITGB1 ITGB2 ITGB4 KIR2DS1 KLRK1 L1CAM LAIR1 LAMP1 LAMP2 LAMP3 LRP1 MELTF MRC2 MST1R NCR3 NECTIN1 NT5E PLAUR PRNP PTPRC PTPRJ PVR SELPLG SEMA4D SIRPB1 SLAMF6 TFRC THY1 TNFRSF11A TNFRSF18 TNFRSF4 TNFRSF8 TNFRSF9 TNFSF8 VCAM1
Column: jitc-2020-000915supp001.xlsx-R5-CD_Annotation

Genes (357): ABCC1 ABCC4 ABCC5 ACE ACP2 ADAM10 ADAM17 ADAM22 ADAM28 ADAM8 ADCY3 ADCY9 ADGRE2 ADGRG6 ALCAM AMBP ANGPTL3 ANO6 ANO9 APMAP AQP1 ARHGAP12 ATP13A3 ATP1A1 ATP1B1 ATP1B3 ATP6AP1 ATP6V0A1 ATRN B3GNT2 BMPR2 BSG BST2 BTN2A1 BTN3A3 C1QBP C1orf159 CCR7 CD151 CD276 CD28 CD33 CD37 CD38 CD3D CD40 CD44 CD46 CD47 CD48 CD5 CD53 CD55 CD58 CD59 CD6 CD63 CD69 CD70 CD74 CD80 CD82 CD83 CD86 CD96 CDC50A CEACAM1 CLCN2 CLDND1 CLEC12A CLU CNNM2 CNNM4 CNR2 CNTN1 CSF1 CTSC CXCR1 CXCR3 CYSLTR1 DCBLD1 DLL4 ECE1 EFNB1 EFNB2 EMB EMP3 ENPP1 ENPP4 EPCAM EPHA1 EPHB2 F11 F11R F2 F2R F2RL3 F5 FAM174A FAM234A FAM234B FAS FGA FGFRL1 FLT3LG GDPD5 GGT1 GLMP GNPTG GOLM1 GPR107 GPR132 GPR174 GPR65 GUSB HEG1 HEXB HLA-A HLA-B HLA-DPA1 HLA-DPB1 HLA-DQA1 HLA-DQB2 HLA-DRA HLA-DRB1 HMCN1 HNRNPK HNRNPU HPX HSD17B10 HSP90AB1 HSP90B1 HSPA8 HSPD1 HYOU1 ICAM1 ICAM2 ICAM3 ICAM5 ICOSLG IFNAR1 IFNAR2 IFNGR2 IGF1R IGF2R IGSF3 IGSF8 IL10RB IL27RA IL2RA IL2RB IL6ST INHBE INSR ITFG1 ITGA1 ITGA2 ITGA3 ITGA4 ITGA5 ITGA6 ITGAL ITGAM ITGAV ITGB1 ITGB2 ITGB4 ITGB7 JAG2 KCNA3 KIR2DL1 KIR2DL5A KLRK1 L1CAM LAIR1 LAMP1 LAMP2 LAMP3 LCAT LGALS3BP LMAN2 LMBRD1 LMNB1 LNPEP LOC102724197 LPAR4 LRFN1 LRFN4 LRP1 LRRC8A LRRC8B LRRC8C LY75 M6PR MAN2A1 MARCKS MELTF MFAP4 MPZL1 MPZL2 MRC2 MST1R NCOR2 NCR3 NCR3LG1 NCSTN NECTIN1 NEO1 NFASC NOC2L NPC1 NPTN NRXN1 NT5E OGN P2RX7 P2RY10 PACC1 PCBP1 PIEZO1 PLAU PLAUR PLD3 PLPP1 PLTP PLXNA1 PLXNB1 PLXNB2 PODXL PPIA PPIB PRKDC PRNP PTPRC PTPRF PTPRG PTPRJ PVR RELL1 RNF149 RPL19 RPL26 RPL3 RPL9 RPLP0 RPS4X RTN4R S1PR2 S1PR4 SCARB1 SCARB2 SEL1L SELPLG SEMA4A SEMA4D SEMA4F SERINC1 SERPINF1 SIL1 SIRPB1 SLAMF6 SLC11A2 SLC12A2 SLC12A5 SLC12A6 SLC12A9 SLC15A4 SLC19A1 SLC19A2 SLC1A4 SLC1A5 SLC22A5 SLC26A2 SLC26A6 SLC29A1 SLC29A2 SLC2A1 SLC2A13 SLC30A1 SLC36A4 SLC38A1 SLC38A9 SLC39A10 SLC39A14 SLC39A6 SLC39A8 SLC3A2 SLC43A1 SLC43A3 SLC44A2 SLC45A4 SLC46A1 SLC4A7 SLC5A3 SLC5A5 SLC6A6 SLC6A8 SLC7A1 SLC9A1 SLC9A6 SLC9A7 SLCO3A1 SLCO4A1 SPINT1 SPINT2 SPOCK2 SRSF3 SSR2 ST14 STT3A STT3B SUSD1 SYPL1 TAP1 TAP2 TBXA2R TFRC TGFBR1 THBS1 THY1 TIMP1 TLR5 TM9SF3 TMC6 TMED4 TMED9 TMEM200A TMEM63B TMEM63C TMEM87A TMEM87B TMEM94 TNFRSF11A TNFRSF18 TNFRSF4 TNFRSF8 TNFRSF9 TNFSF8 TREML2 TSPAN13 TSPAN15 TSPAN2 TSPAN3 TSPAN33 TSPAN4 TTYH2 TTYH3 TUBB TUBB4B UBA1 ULBP2 UQCRC1 VCAM1 VTN YWHAB YWHAE YWHAZ
Column: jitc-2020-000915supp001.xlsx-R5-Gene_Names

Genes (66): ADAM10 ADGRE2 ALCAM ATP1B3 BSG BST2 CD151 CD276 CD28 CD33 CD36 CD37 CD38 CD44 CD46 CD47 CD48 CD53 CD55 CD58 CD59 CD63 CD68 CD70 CD74 CD80 CD82 CD83 F11R FAS FGFR4 GGT1 ICAM1 ICAM2 ICAM3 ICOSLG IGF1R IGF2R IGSF8 IL6R IL6ST INSR ITGA5 ITGAV ITGB1 ITGB2 KEL LAIR1 LAMP1 LAMP2 MCAM NECTIN1 PLAUR PLXNC1 PRNP PTPRJ PVR SDC1 SELPLG SEMA4D TFRC THY1 TLR8 TLR9 TNFRSF17 TNFRSF8
Column: jitc-2020-000915supp001.xlsx-RPMI-8226-CD_Annotation

Genes (519): ABCC4 ABCC5 ABCE1 ACLY ACP2 ACP3 ACSL4 ACTB ACTN4 ACTR1A ACTR1B ADAM10 ADAM15 ADAM17 ADAM22 ADCY3 ADCY7 ADCY9 ADGRE2 AGK AGRN AHSA1 ALCAM ANGPTL3 ANO6 ANO9 ANXA7 APMAP ARHGAP12 ARHGAP45 ARHGEF2 ATAD1 ATG9A ATP1A1 ATP1A2 ATP1A3 ATP1B1 ATP1B3 ATP2A2 ATP6AP1 ATP6V0A1 ATP6V0A2 ATRN B4GALT3 BABAM1 BAG6 BAZ1B BID BMPR2 BSCL2 BSG BST2 BTN2A1 BTN3A3 C1orf159 CAD CADM1 CALML5 CALU CCT4 CCT7 CD151 CD276 CD28 CD33 CD36 CD37 CD38 CD44 CD46 CD47 CD48 CD53 CD55 CD58 CD59 CD63 CD68 CD70 CD74 CD80 CD82 CD83 CDC50A CEACAM1 CEBPZ CERS2 CIAPIN1 CKAP5 CLDND1 CLEC2B CLINT1 CLPTM1 CLPTM1L CLTC CLU CNNM4 CNOT10 COPB1 COPB2 CPD CPSF3 CTNS CTSB CYB5R3 CYBB CYSLTR1 DCBLD1 DDX18 DDX20 DDX39B DDX54 DDX56 DENND4A DLD DLL4 DNAJA1 DRG1 DSG1 DSG2 ECE1 EDC4 EEF1A1 EFNA3 EFNB1 EFTUD2 EIF3A EIF4G1 EIF6 EMB EMC1 EMC10 EMP3 ENTREP3 EPHB2 EPRS1 ERAP2 ERN1 ERO1A F11 F11R FAM174A FAM174B FAM234A FAM234B FAS FASN FGA FGFR4 FGFRL1 FLG2 FLNA FTSJ3 FUS FXR1 GAA GAPVD1 GBA1 GDI2 GDPD5 GGCX GGT1 GLG1 GLMP GMFG GMPS GOLGA8B GOLM1 GPHRB GPM6B GPR107 GSPT1 H3-3A H3C1 HADHA HAVCR2 HEXB HLA-A HLA-B HLA-C HLA-DPB1 HLA-DQA1 HLA-DQB2 HLA-DRA HLA-DRB1 HLA-DRB4 HNRNPK HNRNPL HNRNPU HOMER3 HP1BP3 HPX HSD17B4 HSP90AA1 HSP90AB1 HSP90B1 HSPA13 HSPA8 HSPA9 HSPD1 HUWE1 HYOU1 IARS1 ICAM1 ICAM2 ICAM3 ICAM5 ICOSLG IFNAR1 IFNAR2 IGF1R IGF2R IGSF8 IKBIP IL1RAP IL27RA IL40 IL6R IL6ST ILF2 IMMT INF2 INSR IPO5 IPO7 ITFG1 ITGA3 ITGA4 ITGA5 ITGAM ITGAV ITGB1 ITGB2 ITGB5 ITGB7 JCHAIN KARS1 KCNA3 KEL KHSRP KPNA2 KPNA4 LAIR1 LAMP1 LAMP2 LCAT LMAN2 LMAN2L LMBRD1 LMF2 LNPEP LOC102724197 LONP1 LRPPRC LRRC8A LRRC8B LY75 LYAR M6PR MACF1 MAN2A1 MAP2K1 MARCKS MARCKSL1 MCAM MCL1 MCM2 MCM3 MERTK MIA3 MICA MILR1 MMGT1 MN1 MPZL1 MRPS23 MSH6 MYH9 MYL6 MYO5A NAMPT NBEAL2 NCAPD2 NCEH1 NCLN NCR3LG1 NDRG3 NDUFA10 NDUFB4 NECTIN1 NEO1 NHERF2 NKAPD1 NOMO2 NPC1 NPTN NRCAM NRXN1 NSUN2 NUCLEOLIN NUP107 NUP133 NUP188 NUP210 NUP62 NUP88 NVL OCIAD1 P2RX5 P2RX7 P2RY10 P2RY8 PACC1 PAK2 PBK PBXIP1 PCBP1 PCBP2 PCYOX1 PCYOX1L PFKP PIEZO1 PIGR PIGS PIGT PKM PLAUR PLD3 PLD4 PLOD3 PLTP PLXNA1 PLXNB2 PLXNC1 PMPCB PODXL PODXL2 POLR2A POLR3B POTEJ PPAN PPIA PPIB PRKDC PRNP PRP4K PRPF19 PRPF8 PSAP PSMC6 PSMD2 PTPRG PTPRJ PTPRM PVR RAB11B RAB5C RACK1 RANBP2 RBBP4 RBBP7 RBM28 RIF1 ROR1 RPA1 RPA3 RPL19 RPL23A RPL26 RPL27A RPL3 RPL35A RPL9 RPLP0 RPLP2 RPN1 RPN2 RPS14 RPS4X RPS6 RPS8 RSL1D1 RTCB RUVBL1 S1PR2 SCARB1 SCARB2 SDC1 SDCBP SEL1L SELPLG SEMA4D SERBP1 SERPINF1 SIRPA SKIC3 SLC11A2 SLC12A2 SLC12A9 SLC15A4 SLC19A1 SLC19A2 SLC1A4 SLC1A5 SLC22A23 SLC22A5 SLC26A2 SLC26A6 SLC29A1 SLC29A2 SLC2A1 SLC2A4 SLC2A5 SLC38A1 SLC38A12 SLC38A5 SLC38A9 SLC39A10 SLC39A14 SLC39A6 SLC3A2 SLC43A1 SLC43A3 SLC44A2 SLC4A7 SLC5A3 SLC6A8 SLC6A9 SLC7A1 SLC9A1 SLC9A6 SLC9A7 SLC9A9 SLCO3A1 SLCO4A1 SMC2 SMPDL3B SNAP23 SNRPD1 SON SQSTM1 SRPRA SRRT SSR1 SSR2 SSRP1 ST14 ST3GAL1 STIM1 STS STT3A STT3B SUN2 SYPL1 TAF15 TFRC THBS1 THY1 TIAM1 TIMP1 TLR8 TLR9 TM9SF1 TM9SF3 TM9SF4 TMC6 TMED4 TMED9 TMEM140 TMEM179B TMEM259 TMEM63C TMEM87A TMEM94 TMPO TNFRSF17 TNFRSF25 TNFRSF8 TNPO1 TNS3 TOR1AIP2 TPBG TPT1 TRAM1 TRIM27 TRIM28 TSPAN13 TSPAN3 TSPAN4 TTC1 TTC28 TUBA1B TUBA1C TUBA4A TUBB TUBB2B TUBB4B TYRO3 U2AF2 UBA1 UBA2 UBE2E1 UBE2E3 UBXN4 UGGT1 UQCRC1 UQCRC2 USP37 UTP4 VCP VMP1 WAC WDR43 WDR48 XPO5 YBX1 YME1L1 YTHDC2 YWHAE
Column: jitc-2020-000915supp001.xlsx-RPMI-8226-Gene_Names

Genes (63): ADAM10 ATP1B3 BSG BST2 CD109 CD151 CD28 CD33 CD44 CD46 CD47 CD48 CD53 CD58 CD59 CD6 CD63 CD70 CD74 ENTPD1 F11R FAS GGT1 ICAM1 ICAM2 ICAM3 ICOSLG IGF1R IGF2R IGSF8 IL2RG IL6R IL6ST INSR ITGA5 ITGAV ITGB1 ITGB2 L1CAM LAMP1 LAMP2 LAMP3 LRP1 LY9 MCAM MELTF NECTIN1 NT5E PECAM1 PLXNC1 PRNP PTPRC PTPRJ PVR SDC1 SELPLG SEMA4D SIGLEC7 SLAMF6 SLAMF7 TFRC THY1 TNFRSF17
Column: jitc-2020-000915supp001.xlsx-U266-CD_Annotation

Genes (555): ABCA1 ACAA2 ACADS ACLY ACP2 ACTR1A ACTR1B ADAM10 ADAM17 ADAM22 ADCY3 ADCY9 ADGRG1 AFG2A AGT AIMP1 AIMP2 ANGPTL3 ANO6 APMAP ARHGEF2 ARMC3 ARPC2 ASAH1 ASF1B ATAD1 ATIC ATP11B ATP13A1 ATP1A1 ATP1A2 ATP1B1 ATP1B3 ATP2A2 ATP2C1 ATP6AP1 ATP6V0A1 ATP6V0A2 ATP6V0E1 ATRAID ATRN B4GALT3 BABAM1 BAZ1B BCAS2 BID BIRC6 BMPR2 BPNT2 BRD9 BSCL2 BSG BST2 BTN2A1 BTN3A3 CAD CADM1 CALR CALU CANT1 CAP1 CCT4 CCT7 CD109 CD151 CD28 CD33 CD44 CD46 CD47 CD48 CD53 CD58 CD59 CD6 CD63 CD70 CD74 CDC50A CDON CEBPZ CEMIP CEMIP2 CEND1 CEPT1 CERS2 CHST12 CLDND1 CLEC1A CLINT1 CLPTM1 CLPTM1L CLTC CLU CNNM2 CNNM3 CNNM4 CNPY3 CNTN6 COLGALT1 COPB1 COPB2 CORO1C CPD CPVL CRLF2 CT45A5 CTAG1A CTNS CTPS1 CTSA CTSB CTSC CTSD CTSL CYB5R1 CYB5R3 DAZ4 DCBLD1 DHX9 DLG1 DNAJA1 DPYSL2 DST ECE1 EDEM3 EEF1A1 EFNA3 EFNA4 EIF3E EIF4B EIF6 ELOVL4 EMC1 EMD EMP1 EMP3 ENTPD1 ENTREP3 EPRS1 ERO1A F11 F11R F2 FAM111A FAM174A FAM174B FAM234A FAM234B FAM241A FAS FASN FLNA FN1 FTSJ3 FXR1 GAA GAPDH GAPVD1 GBA1 GDI1 GDI2 GGT1 GLG1 GLMP GNPTAB GNS GOLM1 GOLM2 GPR107 GPR132 GSPT1 GUSB H1-10 H2AZ1 H3-3A H3C1 HADHA HCCS HEG1 HEXA HEXB HGSNAT HHLA2 HLA-A HLA-B HLA-C HLA-DPA1 HLA-DQB2 HLA-DRA HLA-DRB1 HLA-E HNRNPK HNRNPU HS2ST1 HS6ST2 HSD17B10 HSD17B4 HSP90AA1 HSP90AB1 HSP90B1 HSPA13 HSPA1A HSPA8 HSPA9 HSPD1 HSPG2 HUWE1 HYOU1 IARS1 IARS2 ICAM1 ICAM2 ICAM3 ICAM5 ICOSLG IFNAR1 IFNAR2 IGF1R IGF2R IGSF8 IL10RB IL13RA2 IL27RA IL2RG IL4I1 IL6R IL6ST ILF2 IMMT INHBE INSR IPO5 IPO7 ITFG1 ITGA3 ITGA4 ITGA5 ITGAV ITGB1 ITGB2 ITGB5 ITGB7 ITPR1 JCHAIN KCNA3 KHSRP KIAA0319L KRT10 KRT9 L1CAM LAMP1 LAMP2 LAMP3 LCAT LDLR LILRB4 LMAN2 LMAN2L LMBRD1 LMBRD2 LMF2 LNPEP LONP1 LRBA LRP1 LRP12 LRRC8A LRRC8B LTBP1 LUC7L3 LY9 LYAR LYPLA2 M6PR MAGEB2 MAGEC1 MAGED2 MAN2A1 MAN2B1 MAP2K1 MARCKS MCAM MCL1 MCM2 MCM6 MCOLN1 MED14 MELTF MERTK MFGE8 MIA3 MICA MICB MPP1 MPZL1 MPZL2 MRPS23 MSI2 MTX2 MVP MX1 MYBBP1A MYL12B MYL6 MYO5A MYORG NAGPA NAMPT NBEAL2 NCEH1 NCLN NCR3LG1 NCSTN NDRG3 NDUFA10 NDUFAF1 NECTIN1 NEMP1 NEO1 NOL10 NOMO2 NPC1 NPTN NSDHL NSUN2 NT5E NUCLEOLIN NUP205 NUP210 OCIAD1 OS9 OSTM1 P2RX4 P2RX7 P2RY8 PACC1 PAK1 PAK2 PBXIP1 PCBP1 PCBP2 PCM1 PCYOX1 PCYOX1L PECAM1 PFKP PGAM1 PIEZO1 PIGN PIGS PIGT PIK3R4 PLD3 PLPP2 PLTP PLXNA1 PLXNA4 PLXNC1 POTEE POTEJ PPAN PPIA PPIB PPP1R8 PPP2R1A PRDX3 PRKAG1 PRKDC PRNP PRPF19 PSAP PSMC6 PTCH1 PTGES2 PTPRC PTPRF PTPRG PTPRJ PVR PXDN RAB11B RAB5C RACK1 RAF1 RALY RANBP2 RANBP3 RBBP4 RBBP7 RHOG RNF13 RNPEP ROR2 RPA3 RPL11 RPL18 RPL19 RPL23A RPL26 RPL27A RPL3 RPL35A RPL9 RPLP0 RPN1 RPN2 RPS14 RPS4X RPS8 RSL1D1 RTN4R RUVBL1 S1PR2 SACM1L SCARB2 SDC1 SDCBP SEL1L SELPLG SEMA4A SEMA4B SEMA4D SERBP1 SERINC1 SERPINF1 SGCE SIAE SIGLEC7 SLAMF6 SLAMF7 SLC11A2 SLC12A2 SLC12A6 SLC12A9 SLC15A4 SLC19A1 SLC1A4 SLC1A5 SLC22A5 SLC23A2 SLC25A25 SLC26A2 SLC26A6 SLC28A3 SLC29A1 SLC2A1 SLC30A1 SLC36A4 SLC38A1 SLC38A12 SLC38A9 SLC39A14 SLC39A6 SLC3A2 SLC43A1 SLC43A3 SLC44A2 SLC4A7 SLC6A8 SLC6A9 SLC7A1 SLC9A6 SLCO3A1 SLK SMARCB1 SMC2 SMPDL3B SNAP23 SNRPD1 SOD1 SORT1 SPINT1 SPINT2 SPPL2A SPTAN1 SQSTM1 SRPK2 SRPRA SRRM2 SSR1 SSR2 ST3GAL1 STAT1 STIM1 STRBP STT3A STT3B SUN2 SYPL1 SYVN1 TAF15 TAP1 TAP2 TFRC THBS1 THY1 TIMP1 TLN1 TM9SF1 TM9SF3 TM9SF4 TMC6 TMED4 TMED9 TMEM106B TMEM179B TMEM245 TMEM259 TMEM63B TMEM87A TMEM94 TMPO TNFRSF17 TNPO1 TNS3 TOM1 TOMM70 TOR1AIP1 TOR1AIP2 TOR1B TOR3A TPP1 TRAM1 TRIM28 TSPAN3 TSPAN33 TUBA1A TUBA1C TUBA4A TUBA8 TUBB TUBB4A TXNDC15 UBA1 UBE2V1 UGGT1 UQCRC1 UQCRC2 USO1 VAMP4 VAPA VCP VDAC1 VDAC2 VIM VMP1 VTN WARS1 WDR1 XPO1 XRCC6 YBX1 YWHAG YWHAZ
Column: jitc-2020-000915supp001.xlsx-U266-Gene_Names

Genes (799): ABCA1 ABCB1 ABCC1 ABCC4 ABCC5 ACADS ACE ACHE ACKR3 ACO2 ACP2 ACP3 ACTR1A ACTR1B ADA2 ADAM10 ADAM15 ADAM17 ADAM22 ADAM28 ADAM8 ADCY3 ADCY7 ADCY9 ADGRA3 ADGRE2 ADGRG1 ADGRG6 AFG2A AFM AGRN AGT AHSG ALCAM ALDH9A1 ALG5 AMBP ANGPT4 ANGPTL3 ANO6 ANO9 APMAP APOB APOD AQP1 ARHGAP12 ARHGAP45 ARMC3 ARPC2 ASAH1 ASF1B ASPH ATAD1 ATG9A ATP11B ATP13A3 ATP1B1 ATP1B3 ATP6AP1 ATP6V0A1 ATP6V0A2 ATP6V0E1 ATRAID ATRN B3GNT2 B4GALT3 BABAM1 BAIAP2L1 BAZ1B BCAS2 BID BMPR2 BRD9 BSCL2 BSG BST2 BTAF1 BTLA BTN2A1 BTN3A3 C1QA C1QBP C1RL C1orf159 C4A C4BPA C4BPB CACNA2D1 CADM1 CALCRL CALML5 CALU CANT1 CCDC126 CCR7 CD109 CD151 CD164 CD19 CD200 CD22 CD226 CD244 CD27 CD274 CD276 CD28 CD33 CD36 CD37 CD38 CD3D CD4 CD40 CD44 CD46 CD47 CD48 CD5 CD53 CD55 CD58 CD59 CD6 CD63 CD68 CD69 CD7 CD70 CD72 CD74 CD79A CD79B CD80 CD82 CD83 CD84 CD86 CD96 CDC50A CDCP1 CDH2 CDK12 CDON CEACAM1 CEBPZ CEMIP CEMIP2 CEPT1 CERS2 CHL1 CHST11 CHST12 CLCN2 CLDND1 CLEC12A CLEC17A CLEC1A CLEC2B CLEC2D CLINT1 CLPTM1 CLU CNNM2 CNNM3 CNNM4 CNOT1 CNPY3 CNR1 CNR2 CNTN1 CNTN6 CNTNAP1 COLGALT1 CP CPD CPM CPVL CPXM1 CR1 CR2 CRLF2 CSF1 CSF2RB CSTF1 CTNS CTSA CTSB CTSC CTSL CXCR1 CXCR3 CXCR5 CYBB CYSLTR1 DCBLD1 DCTN2 DDX56 DLG1 DLL4 DNAH8 DPP4 DSG1 DSG2 ECE1 EDEM3 EDIL3 EFNA3 EFNA4 EFNB1 EFNB2 EIF4B ELOVL4 EMB EMC1 EMC10 EMP1 EMP3 ENPP1 ENTPD1 ENTPD2 ENTREP3 EPCAM EPHA1 EPHB1 EPHB2 ERAP2 ERN1 ERO1A ESAM F11 F11R F2 F2R F2RL3 F5 FAM111A FAM174A FAM174B FAM234A FAM234B FAM241A FAS FCGR2C FCRL5 FGA FGFR1 FGFR4 FGFRL1 FLG2 FLT3LG FN1 FUS GAA GAPVD1 GBA1 GDI1 GDPD5 GGCX GGT1 GLG1 GLMP GMFG GMPS GNPTAB GNPTG GNS GOLGA5 GOLGA8B GOLM1 GOLM2 GPC3 GPHRB GPM6B GPR107 GPR132 GPR174 GPR34 GPR65 GSTCD GUSB HAVCR2 HCCS HEG1 HEXA HEXB HEXIM1 HGSNAT HHLA2 HLA-A HLA-B HLA-C HLA-DPA1 HLA-DPB1 HLA-DQA1 HLA-DQB1 HLA-DQB2 HLA-DRA HLA-DRB1 HLA-DRB3 HLA-DRB4 HLA-E HLA-F HM13 HMCN1 HOMER3 HP HP1BP3 HPX HS2ST1 HS6ST2 HSD17B10 HSPA13 HSPG2 HUWE1 HYOU1 ICAM1 ICAM2 ICAM3 ICAM5 ICOSLG IFI30 IFNAR1 IFNAR2 IFNGR1 IFNGR2 IGF1R IGF2R IGSF3 IGSF8 IKBIP IL10RB IL13RA2 IL17RA IL18R1 IL1R1 IL1RAP IL27RA IL2RA IL2RB IL2RG IL3RA IL40 IL4I1 IL6R IL6ST IMMP1L INHBE INSR IST1 ITCH ITFG1 ITGA1 ITGA2 ITGA3 ITGA4 ITGA5 ITGA6 ITGAL ITGAM ITGAV ITGAX ITGB1 ITGB2 ITGB3 ITGB4 ITGB5 ITGB7 ITIH2 ITIH4 ITPR1 JAG2 JAM2 JCHAIN KCNA3 KEL KHSRP KIAA0319L KIR2DL1 KIR2DL5A KLRK1 KNG1 L1CAM LAIR1 LAMP1 LAMP2 LAMP3 LCAT LDLR LGALS3BP LILRB1 LINGO1 LMAN2 LMAN2L LMBRD1 LMBRD2 LMF2 LMNB1 LNPEP LNPK LOC102724197 LPAR4 LRFN1 LRFN4 LRG1 LRP1 LRP12 LRPAP1 LRRC25 LRRC4B LRRC8A LRRC8B LRRC8C LTB LTBP1 LTBR LY75 LY9 LYAR LYPLA2 M6PR MACF1 MAN2A1 MAN2B1 MAP2K1 MARCKS MCAM MCL1 MCOLN1 MCRS1 MDGA1 MED14 MELTF MERTK MFAP4 MFGE8 MICA MICB MILR1 MMGT1 MN1 MPP1 MPZL1 MPZL2 MRC2 MRPL3 MRPS23 MSI2 MST1R MYL6 MYO19 MYO5A MYORG NAGPA NBEAL2 NCAM2 NCEH1 NCLN NCOR2 NCR3 NCR3LG1 NCSTN NDRG3 NDUFA10 NDUFB4 NECTIN1 NEMP1 NEO1 NFASC NHERF2 NKAPD1 NKRF NOC2L NOL10 NOL8 NOMO2 NOTCH1 NOTCH2 NPC1 NPTN NRCAM NRXN1 NSDHL NT5E NTRK2 NUP188 NUP210 NVL OCIAD1 OGN ORM2 OS9 OSTM1 P2RX4 P2RX5 P2RX7 P2RY10 P2RY11 P2RY8 PACC1 PAK1 PAK2 PARP14 PBK PBXIP1 PCBP1 PCDHGC3 PCYOX1 PCYOX1L PDCD1 PDCD6 PECAM1 PFKM PGLYRP2 PGM1 PICALM PIEZO1 PIEZO2 PIGN PIGR PIGS PIGT PIK3R4 PLAU PLAUR PLD3 PLD4 PLOD3 PLPP1 PLPP2 PLPP3 PLTP PLXNA1 PLXNA4 PLXNB1 PLXNB2 PLXNC1 PML PODXL PODXL2 PON1 PPAN PPIB PPP1R8 PPT1 PRDX3 PRKAG1 PRNP PROS1 PRPF19 PRSS57 PSAP PSMC6 PSMD10 PTAFR PTCH1 PTGES2 PTGFRN PTK7 PTPRC PTPRF PTPRG PTPRJ PTPRM PVR PXDN RAB5C RAET1G RANBP3 RBBP7 RBM28 RCOR3 RELL1 RIF1 RIOK2 RNF13 RNF149 ROBO1 ROR1 ROR2 RPA3 RPAP1 RPL26 RPL26L1 RPL35 RPL35A RPL37A RPN1 RTN4R RYK S1PR2 S1PR4 S1PR5 SACM1L SCARB1 SCARB2 SDCBP SEL1L SELL SELPLG SEMA4A SEMA4B SEMA4C SEMA4D SEMA4F SEMA7A SERBP1 SERINC1 SERPINA1 SERPIND1 SERPINF1 SERPING1 SGCE SIAE SIGLEC5 SIGLEC7 SIL1 SIRPA SIRPB1 SLAMF1 SLAMF6 SLAMF7 SLC11A2 SLC12A2 SLC12A5 SLC12A6 SLC12A9 SLC15A4 SLC19A1 SLC19A2 SLC1A3 SLC1A4 SLC1A5 SLC22A23 SLC22A5 SLC23A2 SLC25A25 SLC26A2 SLC26A6 SLC28A3 SLC29A1 SLC29A2 SLC2A1 SLC2A13 SLC2A4 SLC2A5 SLC2A8 SLC30A1 SLC36A4 SLC38A1 SLC38A12 SLC38A5 SLC38A9 SLC39A10 SLC39A14 SLC39A6 SLC39A8 SLC3A2 SLC43A1 SLC43A3 SLC44A2 SLC45A4 SLC46A1 SLC4A7 SLC5A3 SLC5A5 SLC6A6 SLC6A8 SLC6A9 SLC7A1 SLC8A3 SLC9A1 SLC9A6 SLC9A7 SLC9A9 SLCO3A1 SLCO4A1 SLCO5A1 SLK SMARCB1 SMC2 SMPDL3B SNRNP40 SORL1 SORT1 SPINT1 SPINT2 SPOCK2 SPPL2A SPPL2B SRPRA SRRT SSR1 SSR2 ST14 ST3GAL1 STIM1 STIMATE STK10 STS STT3A STT3B SUN2 SUSD1 SYPL1 SYVN1 TAF15 TAP1 TAP2 TBX18 TBXA2R TCFL5 TF TFG TFRC TGFBR1 THADA THBS1 THY1 TIAM1 TIMP1 TLR5 TLR8 TLR9 TM9SF1 TM9SF3 TMC6 TMED4 TMED9 TMEM106B TMEM114 TMEM140 TMEM179B TMEM200A TMEM245 TMEM259 TMEM63B TMEM63C TMEM87A TMEM87B TMEM9 TMEM94 TNFRSF10D TNFRSF11A TNFRSF17 TNFRSF18 TNFRSF21 TNFRSF25 TNFRSF4 TNFRSF8 TNFRSF9 TNFSF11 TNFSF8 TOM1 TOP2A TOR1AIP2 TOR1B TOR3A TPBG TPP1 TPT1 TRAM1 TREML2 TRIM24 TSPAN13 TSPAN15 TSPAN2 TSPAN3 TSPAN31 TSPAN33 TSPAN4 TTC1 TTC28 TTR TTYH2 TTYH3 TUBA1A TUBA3C TUBA3D TUBA4A TUBB4A TXNDC15 TYRO3 UBA1 UBE2V1 UBR2 UGGT1 ULBP2 USP11 USP37 UTP4 VCAM1 VMP1 VNN1 VNN2 VTN WAC WDR48 YTHDC2
Column: jitc-2020-000915supp003.xlsx-All_proteins_identified_by_CSC-Gene_Symbol

Paper: PMC7418848
